Paper: PMC2725086
Source: Rummagene, which extracts columns of genes from supplementary tables. Genes are given as human symbols even where the study used another organism, and not in the table's order.

Column: 1472-6807-9-43-S6.doc-0-Gene
Caption: some common evolutionary origin, we analyzed the exon/intron organization of human JAG1 orthologues in 2**6**  Additional file 6Sequence analysis. List of genes used for the multiple sequence alignment of the polypeptides encoded by exon 6 of human JAG1  Click here for file
Genes (6): DLL4, DLK1, JAG1, JAG2, DLL1, DLK2
